Paper: PMC12689208
Source: Rummagene, which extracts columns of genes from supplementary tables. Genes are given as human symbols even where the study used another organism, and not in the table's order.

Column: mmc1.docx-0-OFA
Genes (45): GNA11, ABL1, MAP2K1, ERBB4, NTRK2, KIT, PDGFRA, FGFR2, MYCN, NTRK1, ETV1, AXL, FGFR4, MET, RET, ERBB3, PPARG, CDK6, AKT1, ETV5, IDH1, ESR1, AR, ERG, MYC, HRAS, FGFR1, EGFR, JAK2, IDH2, DDR2, BRAF, JAK3, ALK, ROS1, JAK1, KRAS, CDK4, NTRK3, PIK3CA, CCND1, GNAQ, ERBB2, CTNNB1, FGFR3

Column: mmc1.docx-0-OCAv3
Genes (161): RAD51D, RSPO3, ERCC2, ERBB4, CDKN1B, RSPO2, NOTCH4, MRE11, MSH6, JAK1, BTK, TSC2, XPO1, CBL, PRKACA, FGR, CHEK2, JAK2, KRAS, FGFR4, AKT2, MTOR, RET, NRAS, FGF3, HRAS, NFE2L2, MAX, ALK, SMO, FGFR2, SRC, JAK3, H3-3A, POLE, MYC, ETV4, CDK2, CDKN2A, FANCA, MET, CDKN2B, MAPK1, SPOP, PTPN11, BRAF, TSC1, AKT3, GATA2, KDR, IDH1, CREBBP, CCNE1, NRG1, MDM4, CDK6, RAD51, NOTCH2, EGFR, ATM, HNF1A, MED12, FANCD2, MSH2, MAGOH, RICTOR, SLX4, NF2, RAF1, PALB2, RNF43, PIK3CA, RELA, ERBB3, MYBL1, PPP2R1A, GNAQ, DDR2, ATRX, SMARCB1, NBN, FGFR3, ARAF, ESR1, H3C2, IGF1R, ROS1, SMAD4, MAP2K2, SMARCA4, SETD2, MYD88, NUTM1, RHEB, CHEK1, ERBB2, KIT, CDK12, NF1, ATR, BRCA2, MLH1, TOP1, NTRK2, RAC1, EZH2, MYCL, PDGFRA, BRCA1, ETV1, CCND1, AR, FBXW7, NOTCH1, PPARG, RB1, KNSTRN, PDGFRB, FOXL2, PMS2, STK11, FANCI, BAP1, RHOA, ETV5, IDH2, MAP2K4, MAP2K1, FLT3, AXL, GNA11, CDK4, RAD51B, CSF1R, CCND3, SF3B1, MYCN, NOTCH3, TERT, FGFR1, PTCH1, ARID1A, FGF19, CTNNB1, STAT3, RAD50, PTEN, NTRK1, TP53, AKT1, NTRK3, RAD51C, U2AF1, PIK3R1, PRKACB, MDM2, PIK3CB, MYB, CCND2, GNAS, ERG

Column: mmc1.docx-0-OCCRA
Genes (203): GNA11, PTPN11, CDKN2A, NR4A3, NOTCH1, KAT6A, ACVR1, NUTM2B, GNAQ, RECK, EED, GNA13, FGFR3, NCOR1, KIT, SS18, PRPS1, MDM4, MET, KDR, NPM1, HRAS, PTCH1, ZMYND11, PTEN, FUS, SUZ12, GLI1, NOTCH4, DAXX, ZNF384, MYC, PDGFB, NCOR2, RELA, RET, ASXL2, STAG2, MYOD1, ASXL1, GATA1, RANBP17, MYCN, DUSP22, CCND1, ERBB2, ATRX, ETV6, SMARCA4, TPMT, HDAC9, FASLG, FGFR4, TSPAN4, BRAF, MLLT10, APC, PLAG1, NTRK1, CEBPA, PPM1D, IDH1, KMT2B, EGFR, MYH9, KMT2D, NCOA2, CALR, FGFR1, KMT2A, EZH2, TSC2, PHF6, H3-3A, EP300, JAK2, CDKN2B, CRLF2, MAML2, EWSR1, GATA2, RARA, RHOA, ZMYM3, MYBL1, FBXW7, BCL2, NTRK3, H3C2, GLIS2, FAS, ID3, MTOR, PDGFRB, LMO2, STAT3, STAT6, DNMT3A, CSF3R, BCOR, MDM2, PSMB5, SETBP1, ERBB4, CHD7, AFF3, NT5C2, JAK3, FOSB, DDX3X, NUP214, TSLP, CDK6, TFE3, EBF1, KMT2C, TP63, SMARCB1, HMGA2, NSD2, MN1, TOP2A, ROS1, XIAP, IL7R, CAMTA1, NTRK2, ALK, NRAS, PIK3CA, ERBB3, NUP98, BCL11B, MPL, TAL1, IDH2, BCL6, KRAS, CTNNB1, SETD2, ESR1, USP6, WT1, NF2, TP53, AKT1, SH2D1A, CCR5, NUTM1, GLI2, ABL2, TET2, CDK4, YAP1, GATA3, RAF1, MEF2D, CSF1R, PDGFRA, PIK3R1, MYH11, RUNX1, NOTCH2, CIC, PAX7, MECOM, SUFU, CRLF1, JAK1, CREBBP, TSC1, TERT, CCND3, SOCS2, KDM4C, UBTF, CBL, IKZF1, PAX3, ABL1, NF1, RB1, ARID1B, MAP2K1, ARID1A, MAN2B1, MSH6, DICER1, KDM6A, SSBP2, IGF1R, MRTFA, STAT5B, SH2B3, USP7, FGFR2, MYB, FLT3, BCR, PAX5, TCF3, SMO, MAP2K2

Column: mmc1.docx-0-accr_pipeline
Genes (592): NBN, NF2, BCOR, NUTM1, RHOA, FLT4, DEK, FOXL2, LARP4B, ZNF479, DLST, NFE2L2, CUL1, MAP2K2, RBM15, PDCD1LG2, TBX3, MAP3K1, TAPBP, RPL10, BRCA1, FGR, EXT1, KMT2D, INPP4B, SPOP, CTNND2, FANCI, RAD51C, EGFR, ERG, CDKN2B, FYN, CARD11, ACVR1, SPC24, AMER1, BMP5, PIK3R1, AXIN2, MAP2K1, PDCD1, IL6ST, OR4A15, IDH2, RAD51, E2F1, FANCF, REG3G, SOCS1, CYLD, MSH2, KRTAP6-2, KLHL13, NOTCH3, CDKN1B, BMPR1A, LZTR1, SUZ12, WAS, SF3B1, JAK1, SMARCB1, H3C2, ZRSR2, CD163, ARID1B, TRIM51, ZNF536, NPM1, RNASEH2A, PGD, MAGOH, EPHA2, TAF1, ETNK1, EXT2, AIP, PDGFRA, KLF4, HRAS, DSC1, OR5L1, RNF43, CDK2, CTCF, PMS2, PPARG, MALT1, TOP1, EPAS1, MYC, ACSM2B, KEAP1, CTNNB1, AURKC, CCND1, SMO, OR6F1, PARP3, SDHC, ENO1, GNAQ, PTPRT, RICTOR, PTEN, POM121L12, XPC, TRHDE, RGS7, SNCAIP, BUB1B, ERAP1, UGT1A1, MLLT10, ABRAXAS1, ACVR2A, TMEM132D, PIK3C2B, FANCM, USP9X, FOXP1, SRC, PDIA3, WRAP53, TCF3, GPC3, DPYD, NRAS, PAX5, HNF1A, RPL5, MED12, LMO2, RAD54L, TMEM127, TAL1, EZH2, MPL, OR2M3, NTRK1, HCN1, PDGFB, RELA, DSC3, DSP, C8A, FGF23, ARAF, TGFBR2, ERBB4, FLI1, TCL1A, DDR1, EIF1AX, PARP4, BMPR2, BRAF, C8B, FGF9, TLX1, FANCE, CDK12, RAD52, AR, CSMD3, H1-4, MLH1, OR2G6, SLC15A2, STAT6, DNMT3A, CDH10, SDHD, MYCL, SLCO1B3, SDHB, TPP2, CCND3, FGFR2, SMARCE1, STK11, YES1, ANO4, KMT2B, MYB, OR2W3, FOXO1, OR10G8, IKBKB, ETV5, IL7R, ARID5B, KDM5C, GATA3, TYK2, FLCN, PDE1A, BCL6, TSC1, DOCK6, CHEK1, PARP2, TET2, GNA11, SOX9, RAD50, ODAD2, FANCD2, KLF2, OR2L13, CTNNA1, SOX2, PRKAR1A, MYCN, KMT2A, DICER1, XRCC2, STAG2, GPS2, ELF3, OR5L2, ZNF217, PSMB8, SPINK1, SIX1, PALB2, NYAP2, ZBTB20, CDK4, CDC73, PIK3CD, RNASEH2B, ARID2, CASP8, NOL4, PIK3CB, CHEK2, FGFR1, TSC2, FH, OR5F1, RAF1, RAD51D, BARD1, HOXB13, ESR1, CNTNAP4, PTPRD, PXDNL, RPS6KB1, FGFR3, VHL, OR4C15, ZNF429, ASXL1, RBM10, PCDH17, OR2T3, GRID2, LDLR, PSMB10, PPP2R1A, PSMB9, MRE11, AURKB, PIK3R2, HLA-C, WT1, KMT2C, BCL10, CD276, DGCR8, DCAF4L2, RIT1, CNTN6, NTRK2, CD79B, BTK, SOS1, FANCB, SH2B3, KCNJ5, IKZF1, MAPK8, RSPO3, MSH3, EPCAM, EED, ZMYM3, DSC2, B2M, USP8, ERCC2, TNFAIP3, MECOM, EPOR, COL3A1, MTAP, GNA13, YAP1, CXCR4, SEC23B, NOTCH4, CALR, TGFBR1, RHBDF2, BCL2, OR8U1, FANCL, PPFIA2, ERBB2, FUBP1, CYP2D6, CSF3R, KDM6A, ATP1A1, TSHR, TAP1, IGF1R, ERCC3, MDH2, FAT1, PHOX2B, PPP6C, PLXDC2, KNSTRN, ERRFI1, FGFR4, CBFB, NOTCH2, TP53, TRIM48, MYOD1, KLF5, NRXN1, ADAMTS2, PPM1D, DROSHA, SETBP1, MAF, BCR, OR4M2, BIRC3, CDK6, RB1, HDAC2, IL3, ERBB3, RASA1, ERAP2, JAK3, MAP2K7, CRLF2, HIF1A, SLX4, EGLN2, ZMYND11, CEBPA, OR2L2, CDKN1A, OR4C6, ARHGAP35, GLI1, MUTYH, CANX, FBN1, MET, KIT, DSG2, MSMB, AKT3, OR5D18, CACNA1D, RELN, CNTNAP5, ABL2, FLT3, PIM1, RECQL4, OR4M1, ETV1, PIK3CA, APC, PTPN11, MLH3, CIC, MDM2, SETD2, CREBBP, FOXA1, WRN, H3-3B, ETV4, PARP1, PRKACB, DUSP22, NTRK3, RASA2, MAX, SDHAF2, SMC1A, SLC8A1, CCND2, BAP1, GPR158, KCNH7, EGLN1, PLCG1, TCF7L2, RUNDC3B, PCBP1, CYSLTR2, MAPK1, REG1A, ABL1, RSPO2, POLD1, MEF2B, KRTAP2-1, CHD4, MAFB, PDE1C, ADAM18, CUL3, NSD2, MYD88, LATS2, IRF4, ACVR1B, MITF, TERT, EMSY, SYT10, OR2L8, ROS1, PRDM9, ABCB1, NT5C2, GLI3, SMARCA4, GNAS, FGF4, OR8I2, MC1R, JAK2, TP63, RET, AKT1, NF1, POLE, TINF2, FGF19, RNASEH2C, NRG1, CYP2C9, CD274, RPA1, CBL, LATS1, TNFRSF14, REG1B, PIK3CG, U2AF1, MCL1, MSH6, SMAD2, RBP3, TAP2, HDAC9, FANCG, GATA2, TPMT, H3-3A, MTUS2, NUP93, FANCA, KRAS, IDH1, BRINP3, ASXL2, MAP2K4, STAT5B, PAK5, ETV6, ATM, XRCC3, PRKACA, GATA1, POT1, TRRAP, RARA, PPP2R2A, MDM4, KDR, STAT3, H2BC5, IRS4, FBXW7, SYT16, NTHL1, CASR, KCND2, OR2T4, GREM1, PTCH1, A1CF, REG3A, PHF6, TCL1B, RUNX1, ATRX, ERCC5, XPA, AURKA, FGF3, DDB2, AKT2, CDKN1C, HLA-A, EP300, FAM135B, ALK, DDR2, ZFHX3, NOTCH1, TLX3, SDHA, ECT2L, MTOR, PRDM1, AXL, COL11A1, CIITA, CUL4B, FAS, SIX2, MEN1, LRRC7, BLM, C6, FGF7, BRCA2, ADAMTS12, CDKN2A, HLA-B, SH3RF2, CDKN2C, RAD51B, PRSS1, CDH1, TOP2A, RPL22, RPTOR, STAT1, SPEN, OR2T33, SMAD4, NLRC5, BCL2L12, ARID1A, ORC4, DAXX, TPTE, MARCO, BRIP1, PDGFRB, RHEB, ERCC4, SUFU, CCNE1, OR8H2, DOCK3, DCDC1, DDX3X, CUL4A, CSF1R, MYBL1, PMS1, FANCC, KEL, MAP3K4, SRSF2, NCOR1, CTLA4, ID3, ZIM3, ATR, XPO1, AXIN1, RPTN, RAC1
